Source: Rummagene, which extracts columns of genes from supplementary tables. Genes are given as human symbols even where the study used another organism, and not in the table's order.

Genes (12): ATXN3, BIRC6, CNDP2, EEF2, MFAP3, MVP, PML, PREX1, RIPK3, SGPL1, SLC43A2, TAP1
Column: ADVS-9999-e78728-s001.docx-1-Protein

Paper: PMC13771302
